Gene lists read by software from the paper's tables and supplementary files (Rummagene). Names were converted to human gene symbols, whatever the organism studied; row order is not kept.

Genes (83): ACHE, ADRB2, AGER, APOE, BAX, BCL2, BRAF, CCL19, CCL21, CCL5, CD226, CD55, CHRNA1, CHRNB1, CHRND, CHRNE, CNTFR, CTLA4, CTSV, CXCL13, CXCR3, DUSP1, ENOX1, ERBB4, ESR1, FCGR2A, FCGR3B, FOXP3, GZMB, HLA-A, HLA-B, HLA-C, HLA-DQA1, HLA-DQB1, HLA-DRB1, HRAS, HSP90B1, IGF1, IGF1R, IKZF1, IL12B, IL17A, IL18, IL1A, IL1B, IL2, IL2RB, IL32, IL4, IL4R, IL6, IRF5, KCNA4, KRAS, LGALS1, LGALS8, MAP3K1, MAP3K11, MAP3K3, MAP3K4, MAPK1, MAX, MKI67, MMP2, MMP3, MMP9, MYC, NGF, NKX2-3, NRAS, ORMDL3, PRSS16, PTPN22, PTTG1, STAT4, TAP2, TFRC, TGFB1, TLR4, TNF, TNFRSF4, TNFSF13B, TNIP1
Column: pone.0104827.s003.doc-0-gene
Caption: 89 MG risk genes were identified from 67 reliable studies (detailed information summarized in **Table S1**)  The catalog of MG risk genes. (DOC)  Click here for additional data file

Paper: PMC4130595
